Gene lists read by software from the paper's tables and supplementary files (Rummagene). Names were converted to human gene symbols, whatever the organism studied; row order is not kept.

Genes (204): FABP1, RASSF8, NRARP, CREB3L1, SERTAD1, TSPYL2, ADCY6, TIFA, IRF1, CHORDC1, TPD52L1, FXYD6, SCARB1, OSBPL1A, ERN1, APOE, MSMO1, PLCL2, PLAC9, CYP1B1, SPINK1, CXCL11, SDC4, C2CD4B, SPRY1, HES1, CDKN2B, MFAP2, HLA-DQA1, SLC6A6, WSCD1, CSRNP1, GABRD, ADAMTSL2, SLC25A25, JUN, BTG2, F2RL3, ANKRD29, PTGS1, GIPC2, IFRD1, TOB1, NT5E, PTCHD4, CPM, CYBRD1, ADM5, CASTOR1, ANKRD28, TMT1A, DDIT3, RCAN2, CDKN1C, ACACB, ZNF512, ABCG2, RARB, CA2, ZNF618, MTX1, MGAT5, GBP5, ROBO3, HECW2, GBP1, JUNB, TLE4, ALDH1A1, COL21A1, DEDD2, KCNQ3, LIMD2, CCL4, SQLE, FGF12, MT-ND6, APOLD1, KANK1, IGFBP6, CPPED1, HSPA1A, RGS2, ATF5, CXCL5, NRP2, PTGDS, PDK4, MXD1, CSF1, RNF152, FOS, RHOBTB3, ST8SIA4, NIT1, SPATA2, TNFRSF10D, EGR1, SCD, GSTM3, IER5L, CDKN3, ESM1, VCAM1, PIEZO2, SOCS3, UTY, GPR146, COX18, SPP1, PALM, UBE2S, RBP5, FOSB, CD83, DDX3Y, PPP1R15A, NEU1, CRISPLD1, CYP4V2, HSPA1B, HIF3A, NET1, SNAI1, SPATC1L, IER5, ATF3, INMT, ITGA8, RGS16, IER2, COL13A1, LIG4, CLU, NPNT, RPS4Y1, EPCAM, SELENOW, ENPP4, MT1E, HAPLN1, CGAS, PLSCR4, HSPH1, SPRY4, CCL14, TMOD2, AHSA1, MAFB, PLEK2, ICAM4, FABP4, FABP5, GLRX2, F3, TCF15, HSPB1, EPSTI1, NRCAM, CLMB, MT1X, OSER1, ARHGAP24, C11orf96, ZFP36, CD36, ITGB3, SERINC2, HSPA6, BDKRB2, CCL4L2, CCND1, RND1, KLF4, PGF, HLA-DRB5, RAB31, DNAJB1, CCL3, IL1B, KDM5D, MSX1, SLC22A23, DUSP5, RCAN1, PDGFD, GLA, AFMID, TNXB, CRMP1, JAZF1, F8, COXFA4L3, DNAJA4, ZFAND2A, GADD45B, ASMTL, ARRDC1, CTSH, IER3, MLF1, HSPD1, VAT1L, DSN1
Column: 41421_2026_922_MOESM9_ESM.xlsx-Sheet1-Table_S8_Differentially_expressed_genes_DEG_in_the_E_lenta-positive_CRC_group_compared_to_control; 41421_2026_922_MOESM9_ESM.xlsx-Sheet1-Unnamed_8

Paper: PMC13594196
